Paper: PMC10697899
Source: Rummagene, which extracts columns of genes from supplementary tables. Genes are given as human symbols even where the study used another organism, and not in the table's order.

Column: 13402_2023_832_MOESM3_ESM.xlsx-Sheet1-Supplemental_Table_3_p-values_for_LUAD-associated_genes
Caption: Supplementary file3 (XLSX 10 KB)
Genes (7): CDH1 CDKN2A DAPK1 GSTP1 MGMT RARB TIMP3
